Paper: PMC8168523
Gene lists read by software from the paper's tables and supplementary files (Rummagene). Names were converted to human gene symbols, whatever the organism studied; row order is not kept.

Column: v1.xml--Fragment
Genes (5): ATP5PF, F2, F3, F5, F7
